Paper: PMC11096341
Source: Rummagene, which extracts columns of genes from supplementary tables. Genes are given as human symbols even where the study used another organism, and not in the table's order.

Column: 41598_2024_61865_MOESM2_ESM.pdf-4-Gene_Symbol
Genes (18): CXCL8, CCL2, IL9, CCL5, IL4, TNF, IL1B, CXCL10, CCL11, IL1RN, IL17A, IFNG, CSF2, CCL3, IL2, IL6, IL15, CSF3
